Paper: PMC11283153 (part 1 of 2)
Source: Rummagene, which extracts columns of genes from supplementary tables. Genes are given as human symbols even where the study used another organism, and not in the table's order.

Column: mmc1.xlsx-Raw_Protein_Propolis_Compound-Target_results_by_SwissTargetPredic_Prob_0_6
Genes (89): AKR1A1, PLA2G1B, ACHE, ESR2, AKR1C1, PTPN1, F2, MAPT, AKT1, MMP3, MPO, FLT3, AKR1C3, ADORA1, NEK6, ESRRA, EGFR, MMP13, MYLK, MET, DRD4, MMP1, GSK3B, MMP9, MAOA, CA12, MMP2, SRC, CA5B, CA3, AKR1C4, PIM1, NEK2, HSD17B2, DAPK1, CA1, GPR35, INSR, TOP2A, AKR1C2, GRK6, CSNK2A1, ALK, ALOX5, AKR1B1, CA6, KDM4E, KDR, ABCG2, AHR, AURKB, ALOX12, APEX1, HSD17B1, PTPRS, GLO1, CA13, CAMK2B, ABCC1, CA9, PTK2, PIK3CG, NUAK1, BACE1, XDH, CBR1, CA7, CA14, ALOX15, CYP1B1, AVPR2, PLK1, CA2, IGF1R, PYGL, CA5A, CA4, CXCR1, CYP19A1, CDK1, TYR, NOX4, ABCB1, PIK3R1, CDK6, PKN1, SYK, AXL, ADORA2A

Column: mmc1.xlsx-Raw_Protein_Propolis_Compound-Target_results_by_SEA_MaxTC_0_28
Genes (144): ABCC1, ANTXR2, FLT3, ST6GAL1, POLI, CA4, PKN1, KDR, CXCL12, MIF, CXCR1, CA14, MB, AHR, PTPN6, NOX4, CCR4, PGF, ERCC1, AVPR2, TOP2A, IKBKG, TNKS, MMP1, ALOX5, ALOX12, MYOC, AKR1B1, NUAK1, ABCG2, MPO, ALDH2, BRAF, CA5A, PIK3CG, TTR, NEK2, PTK2, GRK6, HSPD1, APOBEC3G, ELAVL1, IGFBP6, ERCC4, CYP2C8, PLA2G1B, MYLK, KDM4E, CA5B, CBS, CA3, ESR1, HSD17B3, P4HB, AXL, ACP1, ALDH5A1, MAOB, CA9, CAMK2B, ELAVL3, CBR1, SNCA, ALK, DPP4, CREB1, DBH, MMP13, PTPN1, MET, PAM, NEK6, TUBB1, MMP3, EGFR, INSR, PTPN9, MPG, CASP7, RPS6KA3, PIK3R1, MMP2, PTPRS, NR0B2, IGFBP1, ACHE, CYP2C9, MAOA, KCND3, CASP6, COMT, ABAT, HSD17B2, MAPT, GSK3B, GLO1, BACE1, TAS2R31, ABCB1, PIM1, APEX1, CALM1, F2, DAPK1, PYGL, AKT1, IGFBP2, XDH, GPR35, AKR1B10, SYK, AURKB, MMP9, POLH, ESR2, IGFBP4, CA6, CA2, RHOA, CA12, CYP19A1, CA7, CDK1, CYP1A1, CYP1B1, APP, QDPR, AKR1C3, AMY1A, CA1, GPR183, PON1, DNM1, NFKB1, DRD4, IGFBP5, IGF1R, CYP1A2, ALOX15, NFE2L2, CSNK2A1, PDK4, TH, HSPE1

Column: mmc1.xlsx-Raw_Protein_Propolis_Compound-Target_results_by_STITCH
Genes (50): TP53, UGT3A1, EDF1, AHR, TOP2A, MAPK1, ABCG2, CAT, SLC2A2, CDK1, PIK3CG, ALOX12, HIBCH, CYP1A2, TYR, TMEM37, MCL1, CYP19A1, CYP1A1, UGT1A3, SLC22A6, CDK4, ALOX5, AKT1, PYGM, HCK, ATP5F1B, SLC22A8, SLC22A7, AMY2A, CYP3A4, UGT1A7, ALOX15, MMP2, DUSP1, SIRT1, COMT, BMP2, RELA, PLAU, CYP2C8, MMP9, UGT1A9, PIM1, PYGL, CYP1B1, NR1I2, PYGB, STK17B, RPS6KA3

Column: mmc1.xlsx-Raw_Protein_Propolis_Compound-Target_results_by_TargetNet_Prob_0_6
Genes (118): S1PR4, RIPK2, HSD17B2, CA9, MMP12, AHR, CA14, CASP9, APOBEC3G, RARB, GSK3A, PTPN22, ICAM1, CES2, PTPRC, AKR1B1, GRM4, PRKCE, CA12, CYP1A2, PRKCG, ALOX5, CA4, ABCG2, DUSP3, HDAC4, PLIN5, CA6, NR1H4, PTGER3, RELA, RARA, RORA, MMP9, CA1, ALPL, CA7, METAP2, HCAR2, HSD17B3, HNF4A, PIM2, TERT, MIF, PLA2G1B, RAC1, NR2E3, GPR35, MMP2, PIM1, ACHE, FOLH1, CDC25B, CA13, MGLL, MAOB, LTB4R, PTGS2, SERPINE1, DNMT1, S1PR2, CES1, ESR1, CYP19A1, CYP2C9, HDAC8, PTGER2, APOBEC3A, MAPK10, NR2F2, BCL2A1, PTPN7, HDAC3, ALOX15, PDE7A, FLT3, HTR1E, ADRA2C, PLIN1, RXRB, FDPS, ANPEP, CA5B, APP, GRIN2B, THRA, FAAH, TAAR1, CYP2C19, HDAC6, PTGER4, PTGS1, ABCB1, RXRG, HDAC1, RARG, CLK1, MAOA, MCL1, CA5A, CTDSP1, RXRA, CYP17A1, FLT4, CSNK2A1, TLR9, HDAC2, OPRD1, TUBB2B, CACNA1B, ESR2, RPS6KA3, HSD17B1, GSK3B, SIGMAR1, PTPN1, STS, AKR1C3

Column: mmc1.xlsx-All_Target_Propolis_Compund-All_Targets_after_removing_duplicate
Genes (261): SNCA, MAOB, STK17B, MMP12, SIRT1, PGF, ST6GAL1, COMT, DBH, FLT4, DUSP3, APP, PYGM, GRM4, ADORA1, UGT1A9, CAT, ABCB1, NEK6, IGFBP5, CTDSP1, ALK, NUAK1, PLIN1, CYP19A1, KCND3, DNMT1, HDAC3, IGFBP4, CA3, BACE1, HIBCH, CYP2C9, RXRA, HDAC1, ABAT, CDK1, CA4, IKBKG, DRD4, NEK2, CYP3A4, CASP6, RELA, TH, UGT1A7, OPRD1, HSD17B2, CA7, CA5A, NR1I2, CA13, CA14, HDAC6, AMY1A, PLAU, CREB1, HSD17B1, PON1, SLC22A7, PTPRC, ADORA2A, CYP2C8, INSR, HDAC4, MB, CA9, AKR1B1, PAM, HCK, AKR1A1, PTPN1, RORA, HCAR2, PTK2, SLC22A6, GSK3A, FLT3, AVPR2, CYP1A2, PTPN9, HSD17B3, KDR, BCL2A1, TAS2R31, HDAC8, PYGL, AHR, ESRRA, MMP9, MYOC, MAOA, FAAH, LTB4R, DAPK1, UGT3A1, SIGMAR1, SLC22A8, RAC1, TERT, RARA, MPO, CDK4, CA2, NFKB1, CDK6, PIM1, ERCC1, CA6, PTGS2, AKT1, PTPRS, IGFBP2, ALOX5, CASP7, APOBEC3A, ERCC4, NR0B2, ACP1, PLIN5, RHOA, PYGB, PKN1, POLH, TOP2A, HSPE1, MMP3, RARG, RXRG, CCR4, HNF4A, ELAVL1, ALPL, RARB, GRK6, PDK4, NR2E3, CES1, NFE2L2, S1PR2, PLA2G1B, GSK3B, MAPK10, MIF, PDE7A, CYP1B1, AKR1B10, HSPD1, IGF1R, ELAVL3, ALOX12, ALDH2, IGFBP1, APOBEC3G, MET, CXCL12, RPS6KA3, GPR35, CALM1, ANTXR2, AKR1C2, NR2F2, TLR9, PTGER3, CYP17A1, PTPN7, GPR183, TUBB2B, TNKS, AKR1C3, PTGS1, ANPEP, PIM2, SRC, THRA, S1PR4, CA5B, NOX4, DUSP1, KDM4E, PLK1, DNM1, ICAM1, PTGER4, ADRA2C, MPG, ACHE, CBS, CBR1, TAAR1, SLC2A2, ESR2, TYR, FOLH1, PIK3CG, AMY2A, APEX1, GLO1, QDPR, BRAF, MAPT, TP53, F2, RIPK2, PTGER2, CACNA1B, TMEM37, CA1, MMP13, MGLL, ALDH5A1, HTR1E, CA12, METAP2, CLK1, STS, MMP1, SYK, PTPN22, AKR1C1, HDAC2, EGFR, EDF1, SERPINE1, ABCG2, PRKCE, BMP2, ABCC1, AURKB, ATP5F1B, CYP1A1, CASP9, PTPN6, MAPK1, P4HB, POLI, RXRB, PRKCG, CYP2C19, FDPS, MYLK, TTR, DPP4, GRIN2B, XDH, CDC25B, UGT1A3, CAMK2B, AKR1C4, MMP2, CSNK2A1, IGFBP6, TUBB1, ESR1, AXL, CXCR1, ALOX15, NR1H4, PIK3R1, MCL1, CES2

Column: mmc1.xlsx-UpRegulated-GSE29431
Genes (102): KIF15, TPD52, SULF1, EZR, COXFA4L3, MMP1, SQLE, VCAN, GRHL2, COL10A1, MMP3, MELK, ASPM, SELENOI, CXCL13, EPPK1, NUSAP1, TTC9, CCNB1, GALNT7, VAMP8, UHRF1, COL1A1, ERBB3, DTL, E2F7, PARD6B, POSTN, SPINT2, COL11A1, CXCL10, CEMIP, LMO7, GINS1, MMP11, KIF26B, BIRC5, CCN4, LRRC15, RAB27B, DSP, KRT19, SCGB2A2, TENT5C, AP1M2, SLITRK6, AGR2, RRM2, SLC16A6, BMPR1B, LEF1, SLC9A7, HMGB3, CXADR, CKS2, KRT8, RASEF, SDC1, EPCAM, F2RL2, TFAP2A, PLPP4, GJB2, CCNE2, SLC38A1, RAB25, PCLAF, MMP13, WT1, CEP55, ITGBL1, CDS1, CD24, ESRP1, OCLN, DENND1B, TOP2A, MYB, INHBA, RGS1, FOXA1, VAV3, COMP, HOOK1, ANLN, ADAMDEC1, SFN, RGS4, SCGB1D2, PRR15L, CENPF, CDH11, BUB1B, KIF20A, SORD, TRPS1, TRIM59, DHRS2, GPRC5A, PRLR, AGR3, SHISA2

Column: mmc1.xlsx-UpRegulated-GSE36295
Genes (47): MMP13, PRC1, EXO1, ANLN, TPX2, CCNB2, COL11A1, PLK1, UBE2T, SULF1, SLC2A1, MKI67, S100A14, NPNT, MMP11, CXCL10, IFI44L, TOP2A, MMP9, DLGAP5, ADAMDEC1, CEACAM6, NEK2, CDH1, CXCL13, NCAPG, CENPF, H2BC14, ASPM, KIF11, CXCL9, COL10A1, KRT18, SLC7A5, PCLAF, BUB1B, FAM111B, BUB1, DTL, KIF23, COMP, ANKRD22, KIF4A, IFI6, PBK, MELK, H3C10

Column: mmc1.xlsx-UpRegulated-GSE42568
Genes (423): IRX5, BGN, CSNK1A1, GALE, CHTF18, COL4A5, CHMP4C, PAFAH1B3, SOX11, GATA3, KRT19, TMC5, KDM4B, MGP, LLGL2, H2BC21, NUF2, CENPF, CTHRC1, ENC1, ARFGEF3, GINS1, PDZK1IP1, MICAL2, RIPK4, NHERF1, SH3BP4, ANK3, SRD5A1, PAIP1, CDH3, MCM2, CRABP2, JPT1, RBBP4, LIMK2, KCTD15, HNRNPA1, ISG15, ZNF512B, PPP1R13L, LY6E, SAPCD2, BARD1, SQLE, EPN3, SINHCAF, ELAPOR1, TIAM1, RAB27B, SLC20A1, XBP1, KRTCAP3, KIF20A, SLC35A2, SERINC2, WWC1, EPS8L2, C19orf33, MDK, IRX2, ERBB2, FANCD2, GINS2, ALCAM, STK26, FKBP4, MMP1, TRA2A, TRIP13, SLC7A5, SPINT2, FBXL16, ELF3, CDK1, LRRC1, MLPH, MYO5C, KANSL1, PTTG1, KRT7, PATJ, CDS1, PABPC1L, SDC1, RPS24, ASPM, SULF1, SSX2IP, NDE1, WDR90, LRATD2, PRR11, LEF1, C1orf116, STC2, MBOAT2, COL1A1, CREB3L4, TFAP2B, EFNA4, EFHC1, UHRF1, CDCA3, SPINT1, MTHFD2, TET3, VDR, CDC42SE1, FLNB, REEP1, SLC16A6, EME2, ERP27, FOXA1, KDM5B, ZCCHC7, MAGED2, PCBP2, DSP, TTC22, TACSTD2, SORD, GPRC5A, TTK, EPPK1, TPX2, GALNT3, CBX4, LRRC15, SLITRK6, LAPTM4B, TRIB3, F12, DTL, HES1, CACNA1D, SHB, SEMA3F, TRPS1, TRIM45, ENPP5, MAPK13, NUSAP1, TNC, KIF18B, MGAT4A, ANLN, SOX4, COL27A1, IRF6, CEACAM6, CASZ1, NAT14, SYTL1, EPCAM, CLDN3, S100A7, KRT18, PRR15L, DENND1B, TOX3, CCNB1, CCNE2, CDC20, SHISA2, MUC1, ANKRD36B, IRX3, RTKN, MARVELD2, PRSS8, SYCP2, HOOK1, SCNN1A, ANO1, TYMS, TENT2, COL1A2, CDH1, PKM, MCM4, BUB1B, ZNF692, TRAF4, CIRBP, NOL4L, TRIM59, SACK1H, FANCI, CLGN, BAMBI, TPD52, SMIM22, CACNB3, RASEF, ARNT2, CANT1, COBL, CA12, COL11A1, TMEM125, TOP2A, TOP6BL, STAP2, INHBA, POSTN, SLC25A29, CGN, ECT2, PKIB, ATP8B1, BCAS4, SLC12A8, ERBB3, SFI1, IER3, COL10A1, SLC38A1, MYB, TMC4, NASP, XPO1, FXYD3, FN1, EHF, SBK1, OVOL2, FANK1, FLVCR1, CYB561, DLG3, CEP55, KNL1, TYMP, CCN4, SDC4, SYNJ2, TJP3, GTF2IRD2, GSTO2, NHSL3, KNOP1, BAIAP2L1, KCNK1, HMMR, MICALL2, ITPR3, TPBG, CCNB2, TMED3, APOBEC3B, RAB25, HOXC10, GJB2, NEK2, WDR54, ZWINT, LSR, UBE2C, TFAP2C, COXFA4L3, DLGAP5, ZG16B, IGF1R, ALDH3B2, RAD51AP1, PRKCZ, ZNF207, PADI2, ANXA9, TRMT13, EFHD1, MARVELD3, ADGRG1, TK1, ZNF827, AP1M2, SHANK2, SYNE4, RAB26, GOLM1, AGR2, PRC1, FGFR3, BIRC5, ANKRD13D, CYTH2, NEBL, BIK, AGR3, MYO5B, SHROOM3, ESRP1, CALML5, RAB15, GALNT7, PRRG4, H2BC5, KIAA1958, S100P, POTEM, ATP2A2, SLC9A7, LPAR2, PRLR, FBXO32, COX20, CD9, IP6K2, CAPN8, CLDN4, EVL, ANKRD30A, KRT8, SVIP, GALNT6, PRR15, SLC7A1, CHDH, ATP1B1, CEP15, SLC39A6, UBE2T, MSI2, MMP9, KRT15, BSPRY, RAB11FIP3, EFNA1, GRHL2, CKS2, TTC39A, GSPT1, MELK, FOXO6, TFAP2A, FARP1, LAMA5, IQGAP3, PDCD6, SPDEF, SLC1A4, DYNC2I2, CD24, EIF3B, NREP, CRACR2B, TMEM132A, PROM2, MARCKSL1, TFF1, EZH2, USP34, PPM1H, CBFA2T2, MB, EPHB4, VTCN1, AP1G2, STIL, ARHGAP32, CXCL10, MYO6, PLPP2, CENPU, POGK, THSD4, IGSF3, DNAJC12, SERPINA3, KIF2C, TNNT1, RABEP2, PHLDA2, EZR, VAV3, BMPR1B, S100A14, ST14, TFF3, PPAT, AURKA, RHOH, HMGB3, CDC50B, CDCP1, COMP, IFI6, SELENOI, SOX9, RHPN2, LRRC8E, SMARCA4, OCLN, EPS8L1, MMP11, HELLS, SIX4, SPP1, KIAA1217, SACK1D, STARD10, PARD6B, FAM110C, SFN, NPNT, CFB, F2RL2, PAQR4, CBX3, EPB41L5, RRM2, TMEM97, PCLAF, RNF213, CXADR, LTF, CELSR1, AGRN, AUTS2, ORC6, GRHL1

Column: mmc1.xlsx-UpRegulated-ALL_Up_reguted_gene_After_removing_duplicate
Genes (461): ANKRD22, OCLN, IFI6, FOXO6, CXCL13, SEMA3F, IRF6, SHISA2, SLC38A1, ADAMDEC1, MYO6, ISG15, SLC7A5, CENPU, ITPR3, TMC4, GALNT6, PPAT, TRAF4, KIF26B, CD9, ALDH3B2, HES1, AP1M2, CTHRC1, PARD6B, PCLAF, CGN, NUSAP1, SOX4, FAM110C, ERP27, SFI1, EZR, CD24, KIF15, GJB2, TMED3, TRIP13, LMO7, HNRNPA1, CCNE2, PAFAH1B3, ATP8B1, BAMBI, LLGL2, MCM2, RAB27B, PDCD6, GALNT7, CHMP4C, UBE2C, SINHCAF, VAMP8, RBBP4, TYMS, MSI2, ANKRD13D, NOL4L, LRATD2, ZNF207, SERINC2, FGFR3, IFI44L, CLDN3, S100P, MARVELD3, CDK1, TMC5, TOP2A, USP34, EFNA4, IGSF3, ANKRD30A, GINS1, DLG3, COL27A1, MMP13, IRX2, GTF2IRD2, S100A14, CCN4, GSTO2, CDH1, KIF23, CHDH, PPM1H, BUB1, SBK1, MMP3, NAT14, COL11A1, PATJ, CCNB2, KRT7, SRD5A1, SMARCA4, ARFGEF3, KIAA1217, PRR15, PDZK1IP1, GATA3, DNAJC12, MAGED2, COBL, SLC9A7, DTL, SLC12A8, CFB, KRT8, TMEM125, PRLR, LAMA5, PTTG1, CDC50B, MTHFD2, SSX2IP, CREB3L4, TK1, SVIP, H3C10, PRKCZ, KIF4A, SPINT1, SFN, BSPRY, TPX2, TJP3, EPCAM, INHBA, NDE1, SDC4, BUB1B, ANK3, ZNF692, SHANK2, ARNT2, BGN, TIAM1, ANKRD36B, VCAN, MARCKSL1, MYO5C, ZNF827, COL1A2, MARVELD2, REEP1, DSP, MUC1, ANLN, RNF213, KNOP1, PABPC1L, SCGB1D2, LAPTM4B, SCGB2A2, MGP, LEF1, NREP, FBXO32, VTCN1, WWC1, ARHGAP32, CLDN4, H2BC14, SLC20A1, TRMT13, EPB41L5, MICAL2, ZNF512B, THSD4, EPN3, F2RL2, ITGBL1, HMMR, RGS1, KRT19, SQLE, FAM111B, WT1, EME2, TMEM132A, SLC2A1, PLK1, MYB, RPS24, CEACAM6, TTC22, CASZ1, COL10A1, TRPS1, SERPINA3, CBX3, PPP1R13L, LIMK2, SACK1D, SAPCD2, STAP2, LRRC15, RAB26, ERBB2, GRHL2, ATP1B1, SLC16A6, CEP55, S100A7, EHF, FBXL16, HELLS, XPO1, SLC7A1, KNL1, FANCI, MELK, MMP9, RHOH, CXADR, FANCD2, GRHL1, RTKN, CKS2, PRSS8, TPBG, CACNB3, AGR2, LY6E, EPHB4, KIF18B, MLPH, CA12, BMPR1B, SDC1, CRABP2, OVOL2, NASP, MICALL2, KIF2C, SYTL1, ELF3, FKBP4, MB, SULF1, PHLDA2, SH3BP4, PCBP2, GINS2, TPD52, PRR11, COL1A1, TFF1, PRC1, TENT5C, UHRF1, IGF1R, PADI2, AURKA, KCNK1, AGRN, BIRC5, E2F7, ALCAM, PLPP2, CLGN, CENPF, HMGB3, GOLM1, FLVCR1, POGK, RAB15, CANT1, SOX11, DHRS2, ENPP5, TTC39A, IQGAP3, EFNA1, LTF, LSR, CBX4, CBFA2T2, ORC6, CALML5, BCAS4, LRRC1, MMP11, MKI67, BAIAP2L1, CYTH2, TNC, ERBB3, CEP15, FLNB, POSTN, PROM2, MGAT4A, GALNT3, PRRG4, HOOK1, RRM2, TRIM59, CDCA3, TMEM97, IP6K2, RAB11FIP3, WDR54, MYO5B, EVL, NEBL, KIAA1958, DYNC2I2, GSPT1, TRIM45, TFAP2C, SHROOM3, TOP6BL, RAD51AP1, NEK2, RHPN2, SIX4, CHTF18, CSNK1A1, SELENOI, ESRP1, COXFA4L3, SMIM22, PBK, ENC1, EIF3B, SLC1A4, KANSL1, SLITRK6, TTC9, CDCP1, NHSL3, TACSTD2, CELSR1, MMP1, ANO1, EFHD1, TNNT1, ZG16B, TET3, TRA2A, EFHC1, TENT2, AP1G2, IRX5, RIPK4, KRT18, PKM, TFAP2A, LRRC8E, TRIB3, STK26, CEMIP, KRT15, H2BC21, ATP2A2, EXO1, TYMP, COMP, SPDEF, ELAPOR1, SOX9, SYNJ2, SLC25A29, EPPK1, NCAPG, XBP1, RASEF, IRX3, EZH2, GALE, C1orf116, NHERF1, PAIP1, SHB, EPS8L1, CDH3, DENND1B, MDK, CCNB1, CRACR2B, CDH11, KRTCAP3, SCNN1A, ECT2, CACNA1D, STARD10, PRR15L, FOXA1, VAV3, CDC42SE1, MAPK13, CXCL10, KCTD15, SORD, FN1, GPRC5A, KDM4B, FARP1, ST14, FANK1, POTEM, AGR3, SLC35A2, COX20, AUTS2, KIF20A, SYCP2, FXYD3, ANXA9, JPT1, TFAP2B, COL4A5, PAQR4, SPINT2, CXCL9, PLPP4, WDR90, C19orf33, RABEP2, CDC20, MCM4, RAB25, ZWINT, KIF11, H2BC5, PKIB, LPAR2, UBE2T, TOX3, TFF3, STIL, CDS1, KDM5B, F12, NPNT, SPP1, CYB561, IER3, RGS4, DLGAP5, SLC39A6, ADGRG1, CAPN8, CIRBP, BARD1, APOBEC3B, ZCCHC7, HOXC10, ASPM, BIK, SYNE4, EPS8L2, STC2, VDR, NUF2, SACK1H, MBOAT2, TTK

Column: mmc1.xlsx-DownRegulated-GSE29431
Genes (559): FOXN3, EBF3, CADM2, NPR1, HINT3, PCSK5, IL33, ARHGAP20, CAV1, PLIN1, GPLD1, HOXA10, ADGRF5, GPER1, RBP7, ADCYAP1R1, VGLL3, ACADL, FBLN2, S100B, SLC60A1, CAV2, ENG, SH3BGRL2, CALB2, FERMT2, AADAC, ADM, SCN4B, ECHDC3, CDH5, SCARA5, ANGPT1, SNN, CDO1, FMO2, APOD, ABCD2, SPX, FABP4, MRGPRF, SORBS2, MTURN, PCK1, ITM2A, GPAM, ITSN1, DGAT1, BMP2, PDE3B, CACNA2D1, HSPA12A, CASQ2, LDB2, ADRB1, C19orf12, PGM1, MRAP, GPR146, SOBP, AIF1L, CHRDL1, PALM, PCDH9, PLAGL1, EDNRB, HOXA5, CSN1S1, GNG2, LYVE1, SPRY2, TMEM100, TRARG1, TLCD2, SEMA3G, TGFBR3, PRELP, VWF, CRTAP, MAOA, ADRA2A, ZNF106, TNS1, SAMD4A, ADRA1A, EBF2, MTARC1, CEBPA, CNR1, SNTB2, A2M, MGLL, RGCC, CDKN2C, MAP3K6, ZNF366, APOL6, C7, APBB1IP, VLDLR, NMT2, RASGRF2, KLF15, PARVA, PRXL2A, TUBB6, NAALAD2, SLC19A3, SEPTIN11, LPL, ARHGEF6, AOC3, PALMD, SOX17, ARHGEF15, MGST1, ANXA3, PPP1R1A, FMOD, SORBS1, SPIDR, CFH, EPB41L4B, ECRG4, NOSTRIN, FGF1, CYP4B1, PLAAT3, GHR, ACSS3, VIM, PRKAR2B, EBF1, RERGL, FOXO1, TEK, FIGN, ECSCR, ASPNAT, BIN1, GIMAP1, LRRC34, ECM2, UGP2, SOX6, LMOD1, ACSS2, MSX1, HSPB7, GRK3, GLYAT, SH3D19, AQP1, NPR3, CXCL2, PPP1R16B, TF, TKT, FOXC1, LIMCH1, NEURL1B, LHX6, ID4, RHOBTB3, PID1, FZD5, TWIST2, SLC35G2, DLC1, PLXNA4, KLF8, DNASE1L3, PDK4, ANXA1, MEOX1, C2CD2, PTPRM, ACKR1, CLIC5, BAALC, EFEMP1, ANKRD35, FADS3, ARHGEF40, CAVIN1, DMD, TYRO3, CACHD1, ANGPTL2, CCM2L, CXCL14, HCAR3, TM4SF18, LIFR, CEBPD, MMP28, NPY1R, FZD4, DHRS3, TBX15, CFD, AGTR1, MYO1C, DOCK11, RNF157, KLHL21, OSBPL1A, TNMD, HBB, SHANK3, LARP6, LRP1B, FOS, PLIN4, ETFDH, PFKFB3, PTPRS, GPX3, COL4A1, HOXA3, NFIA, TSPAN3, CLSTN2, CETP, CPED1, KCNIP2, AIFM2, CLMP, TCF7L1, PLAC9, PLPP3, LRRN3, AGPAT2, ATOH8, FAH, ITGA7, TNS2, PDZD2, SH3KBP1, EEF1A1, ANGPTL4, KANK3, ANKRD29, PTGER3, CIDEC, GYG2, NIPSNAP3B, GNS, ME1, TMEM120B, DDR2, GPC3, SIK2, NTRK2, CA4, DPP6, C8orf34, APOLD1, SHE, WLS, MYO16, STS, LAMA4, SYN2, THRB, ICAM2, CCDC69, RHOQ, SVEP1, MMD, LIPE, IGFBP6, CHL1, TRDN, PLA2G4A, PPM1L, BTNL9, SRPX, PDE11A, MMRN2, NATD1, C14orf180, ACSM5, AKR1C1, VKORC1L1, CX3CL1, GPAT2, DIAPH2, SLIT3, JCAD, CEP68, TLE1, BANK1, ANO3, ANKDD1A, ASPH, COL6A6, IGF1, COL4A2, CD300LG, RASIP1, ST6GALNAC3, DIXDC1, COBLL1, VTI1B, PCYOX1, TAL1, CCDC85A, CD99L2, SLC4A4, HYAL1, EHD2, RRAGD, STEAP1, FAXDC2, ADH1C, STXBP6, TLN2, MT1M, MAOB, THRSP, GNAI1, THBS4, CXCL12, CLDN5, BOK, KLF9, PCOLCE2, AFAP1L1, PKDCC, FAM13A, FOXP2, CLU, AKAP12, SLC25A18, COX7A1, PDXK, AZIN1, NDN, KCNB1, KLHL29, DPT, ROBO4, ALDH6A1, EMCN, RNF150, TUBB2A, PDE8B, HLF, RETSAT, SCRN2, SASH1, ADIPOQ, MYH11, FOSB, STXBP1, CTIF, HSD11B1, CDKN1C, FABP5, HADH, DGAT2, ENPP2, ABLIM3, PEAR1, NRP1, TTC7B, MAPK10, KLHL31, SLC14A1, FGF2, MME, TMEM140, G0S2, MYZAP, NFIB, OR51E1, CPM, PDZRN3, RARRES2, SEMA6A, MTARC2, APOB, ADGRL4, EPAS1, EIF4EBP2, LMO3, EGFR, TMEM200B, ITIH5, MYL9, HSPA12B, BMP6, EGFLAM, LEP, GLDN, AKR1C3, INMT, CCDC3, SLC25A33, ALDH2, FHL1, C1QTNF7, PPARG, GPIHBP1, TSPAN18, IRS2, SCD, BCL6, FAM149A, LRRN4CL, RCAN2, TJP2, SV2B, PC, BHMT2, EHBP1, PPARA, ETFB, RASD1, CCDC80, KAT2B, RNASE4, CTNNAL1, SYNPO, ABCA8, NUDT7, SNX21, ADAMTS5, TFPI2, ANK2, RBPMS2, NMB, TSPAN7, RBMS3, PPP2R1B, ADH1B, NPY5R, PREX2, S100A10, KLF2, CAVIN2, KANK1, MDFIC, EPB41L2, MEOX2, TMEM170B, SYNPO2, P2RY14, ADAMTS1, SOX7, DOCK6, PDE2A, SGCG, ACVR1C, PYGL, LGALS12, PTPRB, SOX5, TLE2, ALDH1L1, FAM162B, MCAM, KCNJ8, SLC16A7, RGN, PGM5, PLAAT5, GDPD5, GALNT15, MECOM, SPTBN1, TNIP1, SNX1, MEST, KLB, CKMT2, PDHA1, TRHDE, ALPK3, RAPGEF3, KANK4, ACACB, TMTC1, AVPR1A, LVRN, TIMP4, TMEM37, TMEM132C, STX11, PFKFB1, ABCA9, ACVRL1, ANGPTL1, BCHE, RSPO3, HSDL2, GPD1, SFRP1, PLPP1, FGFBP2, COQ8A, EMX2, CALCA, ASPA, CRYAB, PPP1R14A, SYNM, DHDDS, DEPP1, CD36, NMNAT2, EGFL6, CYYR1, ZBTB16, DENND2A, CAT, ANGPTL8, ECHDC1, CFL2, CD248, MRAS, ITGB1BP1, GNG11, FAM171A1, SMAD6, DEFB132, FAM107A, RBPMS, GNAZ, TMT1A, RBP4, ACO1, ZCCHC24, GIMAP6, CYP26B1, DMRT2, ATP1A2, NR1H3, SLC7A10, ACSL1, MYOM1, KCNAB1, EEF1D, GIMAP8, MAP3K20, EPDR1, EMP1, TMEM273, TMEM220, GNAL, NRN1, GSN, ADCY4, KLF4, WASF3, ABCA6, BTBD6, JAM2

Column: mmc1.xlsx-DownRegulated-GSE36295
Genes (99): CIDEC, AKR1C2, CAV1, PRG4, SRPX, AKR1C1, RBP4, PI16, CHRDL1, FHL1, GPD1, MAMDC2, SCARA5, THRSP, MFAP4, LYVE1, RBP7, GYG2, MME, GPC3, FABP4, APOD, CES1, LIPE, ADIPOQ, SORBS1, PPP1R1A, GLYAT, SAA1, RSPO3, SAA2, ACVR1C, PLA2G2A, PCK1, CD248, FMO2, PLIN4, G0S2, CRYAB, ASPA, SLC19A3, IGF1, CCL13, GHR, PPARG, KLHL31, ALDH1A1, KCNIP2, ABCA9, ABCD2, AOX1, GNG11, PALMD, LVRN, ADH1B, ANGPTL1, S100B, IL33, NTRK2, S100A4, CLEC3B, BHMT2, ABCA8, FXYD1, MRC1, ADH1A, OPRPN, MEDAG, MMRN1, LPL, ITIH5, GGTA1, PLIN1, SELENOP, CAPN6, CCDC80, AKR1C3, AOC3, MAOA, HBB, CFD, PDK4, CXCL2, TIMP4, CD36, DPT, GPAM, PCOLCE2, SFRP1, LEP, F13A1, CDO1, ADH1C, PLAC9, CAVIN2, ABCA6, OGN, HSPB6, AQP7

Column: mmc1.xlsx-DownRegulated-GSE42568
Genes (645): PCK1, RGN, CA4, FKBP5, SGCG, GPER1, MDFIC, CIDEC, PTPN21, PTGS2, MEOX1, RHOBTB3, CAMK1, EFEMP1, BANK1, TMEM100, C8orf34, GNG2, STON1, HCAR3, DOCK11, PLA2G4A, MTARC1, NAALAD2, ZEB2, PGM5, TNMD, KCNJ8, CDKN1C, TACC1, RNASE1, PCCA, EPDR1, BNIP3L, FHL1, LHFPL6, DIXDC1, CITED2, ADAMTS1, TMEM132C, TBX15, PTGIS, SIK2, MYL9, ATOH8, S100B, MT1X, NR3C1, PTPRM, EPB41L3, MYOC, SFRP1, TRHDE, PLIN2, SMIM20, IGSF10, CRYAB, MFAP5, UGP2, NEXN, PLAC9, MXRA7, ARHGEF6, RETSAT, ABCA1, PDE3B, JAZF1, DMRT2, EML1, MAF, CCDC50, LDHD, TMEM140, SEMA3G, CD248, AKAP12, HP, APOD, BCHE, TGFBR3, ABCA6, LEP, FADS3, ACSS2, SAMD4A, GRK3, ANGPT1, SDC2, SPX, FBN1, ASPNAT, HINT3, HIBADH, VLDLR, ENPP2, CCDC80, PLPP1, LRRN3, PKDCC, FGL2, PDZRN3, FSTL1, MICU3, PEMT, SNX21, ATP8B4, SRPX, TMEM47, PCDH9, MYOM1, SH3D19, ZDHHC2, NUDT7, ADRA1A, PFKFB3, SEC62, CAVIN2, MRAP, ETFB, RECK, RARRES2, FBLN5, COBLL1, PLXNA4, MSX1, GLDN, ANKRD35, SLC4A4, DGAT2, NPR1, FILIP1L, PFKFB1, SOX5, DIAPH2, EHHADH, PPM1L, ACADM, DAAM2, GALNT15, MDH1, TMEM135, FEZ1, PPP2R1B, ADRB2, NR1H3, CDKN2B, ANKRD33B, ETFDH, SH3KBP1, ATP1A2, ANGPTL4, ADRA2A, MAOA, SNTB2, ANGPTL2, MTARC2, LIFR, PPARG, PEX19, SYNPO2, FABP5, SMIM3, ACKR3, RBMS3, ANXA1, EHBP1, ECHDC3, HLF, TFPI, FOSB, NATD1, PLTP, FABP4, DPT, CSN1S1, MEDAG, CRYBG3, PDGFRL, CLU, RRAS2, ANK2, ADRB1, APBB1IP, RBP7, GNAL, TLR4, MGST1, MYO1C, BTNL9, CYP4B1, RHOQ, ARHGAP20, AFAP1L1, PPP1R14A, CD209, PHLDB2, MME, MBNL3, MSRB3, PLPP3, HBB, GPAM, CRTAP, NEK7, ATP23, GULP1, PLAGL1, ANKDD1A, ITM2A, IL33, TTC7B, TCEAL7, FERMT2, EBF3, LPL, MS4A6A, IGFBP6, TSHZ2, LIPE, ANO6, ZNF106, GPD1, KANK4, TMEM170B, NMB, FBLN1, DCLK1, KANK3, MMP28, DDR2, MAP3K20, RASD1, PALM, DHRS3, AGTR1, ATF3, DIPK1A, GPX3, TM7SF2, PTGDS, NAV3, VTI1B, ZFPM2, CTTNBP2, GPATCH11, FOS, KCNAB1, EBF1, STS, FGF2, ANGPTL8, RNF150, LARP6, PLIN1, MESP1, CD36, CPM, CLMP, SLC9A9, MRC1, LYVE1, ANTXR2, RGCC, THBS4, TYRO3, PECR, ASAH1, ADIPOQ, GSTM5, CLEC2B, MCAM, PDGFD, CYP26B1, TNS1, CELF2, DEPP1, MFAP4, CIBAR1, AOX1, MMD, FMOD, TUBB6, NPR3, FAH, ECHDC1, LRP1, ACACB, RIDA, ALDH2, SLC1A3, GPC3, CAV1, EDNRB, ACSL4, ZFP36, CHRDL1, CUTC, SGCE, FMO2, TXNIP, LRRN4CL, PDZD2, TF, ECRG4, FXYD1, HSPA12A, FAM162B, GDPD5, NR3C2, C2CD2, CDKN2C, CFL2, EGR1, EGFL6, RBPMS2, CXCL14, FMO3, NRP1, C19orf12, SVEP1, KLF4, ABCA8, KLF15, NIPSNAP3B, PRKAR2B, FBLN2, THRSP, AHNAK, GNG11, AIFM2, TNFAIP8, KCNE3, CXCL2, FOXO1, FYN, DMGDH, HRCT1, PYGL, TGFBR2, COX7A1, ADAMTS5, P2RY14, ADIRF, TLN2, GPIHBP1, ARHGEF40, KAT2B, VIT, SCARA5, NPY1R, ITGA7, LDB2, ABHD5, GPR146, PLSCR4, SPTBN1, SEPTIN8, MPEG1, ADM, BMP2, PLOD2, CXCL12, STX11, MS4A4A, APOLD1, LMO3, PCOLCE2, CA3, CD163, ZEB1, EHD2, GPC6, HSD11B1, SYNPO, GNAI1, GBE1, MYO16, KANK1, G0S2, SDHAF4, CSTA, HSDL2, ALDH6A1, ACSL1, IRS2, RFTN1, ECM2, DMD, GPLD1, VIM, PCDH18, ANGPTL1, CPED1, LGALS12, TMT1A, ZBTB16, ABI3BP, SEPTIN11, NOVA1, RBPMS, CLSTN2, C1QTNF7, CCL8, CALB2, LRP1B, ALDH1A1, AGPAT2, RASA3, TIMP4, EPB41L2, RNF157, VGLL3, CKMT2, CHL1, ACVR1C, SCD, FOXN3, PTEN, ARHGAP24, QKI, CD300LG, TWIST2, PLCL2, C6, HSPB2, ALDOC, LVRN, COL4A1, AVPI1, CCDC178, PDK4, EGFR, CFH, CACNA2D1, PRXL2A, SOBP, OGN, FAM13A, COPZ2, BHMT2, APCDD1, MAPK10, ELMOD3, HSPB8, BNIP2, HNMT, PDE8B, CIDEA, XG, FIGN, CCDC3, PLIN4, SLC29A4, HADH, CTNNAL1, ADH1B, MAP7D3, CEBPA, KLF9, OLFML1, NTRK2, NECTIN3, PLAAT5, SLC16A7, SIM1, SAMD8, VSTM4, GYPC, BOK, ADHFE1, F13A1, MRAS, PARVA, PCSK5, EIF4E3, SEL1L2, PIP4P2, CDO1, WASF3, GYG2, TSLP, TPPP3, TLCD4, CCL2, ASPA, COL6A6, ACADL, ENPEP, MEST, RNASE4, PGM1, CCDC69, LMOD1, OMD, APOB, DLC1, KCNIP2, TMEM64, ASPH, ME1, SPON1, TMTC1, HPGDS, ACO1, ITGB1BP1, NEGR1, CAV2, CNRIP1, RSPO3, TSPAN3, OXCT1, CASQ2, ACSM5, AADAC, PTGER3, FGFBP2, FAM149A, KLB, KLHL31, HSD17B11, PDE11A, RRAGD, ABCA9, LAMA2, SPRY2, KLHL5, AKR1C1, PIR, GSN, CCN5, C14orf180, LDHB, EGFLAM, RNF180, MAMDC2, TRARG1, FOXP2, PTGER4, CCDC85A, SCRN2, NMT2, PARD3B, AKR1C3, ITGA1, SERPINF1, F8, SLC19A3, TMEM37, ERAP1, ACAT1, STAT5A, ITIH5, CFD, PREX2, RRAS, SSPN, GNS, CLIC5, WNT11, ITSN1, ALDH1L1, MGLL, RBP4, MOCS1, ACSS3, FAXDC2, NFIA, ADD3, ANO3, RHOXF1, CEP112, IGF1, EMP1, SLIT2, HSPB7, DCN, VKORC1L1, SKAP2, SLC35G2, VEGFB, TMEM220, PKD1L2, MAN1A1, SUCLA2, MT1M, GHR, MTURN, NRN1, STEAP1, PLA2G2A, DNASE1L3, SH3GLB1, BIN1, SORBS1, SLC7A10, PID1, GGTA1, HOXA10, PNPLA2, DEFB132, DUSP1, ACAA2, GPAT3, APOL6, CAT, TLCD2, PALMD, NFIL3, ACKR4, ADH1C, EBF2, KCNB1, FZD4, CDC14B, DCBLD2, EIF4EBP2, GLYAT, SGK2, DSEL, EMCN, TWIST1, PPP1R1A, AOC3, P2RY12, CLIP4, TRDN, MRGPRF, ADH5, SLIT3, EPAS1, MYZAP, PDGFRA, ETFA, LAMA4, ARHGAP42, MEOX2, NDN, FOLR2, GPR34, VSIG4, SART1, LAIR1, PC, PRELP, PLAAT3
